Source: Rummagene, which extracts columns of genes from supplementary tables. Genes are given as human symbols even where the study used another organism, and not in the table's order.

Genes (29): RPS6KA5, MAP2K1, THBS1, KRAS, RASSF1, HRAS, NRAS, MMP1, DAPK3, EGFR, HBEGF, CDH1, DAPK2, UPK3A, ARAF, MMP2, ERBB2, SRC, TP53, EGF, MDM2, MAPK1, E2F2, FGFR3, E2F1, MAPK3, RAF1, E2F3, DAPK1
Column: Data_Sheet_2.CSV--genesymbol
Caption: Click here for additional data file

Paper: PMC9443663
